Source: Rummagene, which extracts columns of genes from supplementary tables. Genes are given as human symbols even where the study used another organism, and not in the table's order.

Genes (16): GFUS, TACC3, DHX9, CSE1L, PSMD2, RAB5IF, FEN1, LANCL2, CDC45, SOD1, HNRNPAB, NDUFS6, TUBG1, CCT7, AIMP2, CCT3
Column: 1753-6561-1-S1-S50.nxml--Factor_1
Caption: levels of the 33 non-sex-linked genes identifies three factor groups. As listed in Table **2**  Concordance rate (C) for sets of genes selected from factorsGenePRKAR1A, ST13MATR3PPM1BPDCD10SF3B1G3BP2

Genes (6): RPS15, PABPC1, RPS19, RPS28, B2M, RPS10
Column: 1753-6561-1-S1-S50.nxml--Unnamed_4
Caption: levels of the 33 non-sex-linked genes identifies three factor groups. As listed in Table **2**  Concordance rate (C) for sets of genes selected from factorsGenePRKAR1A, ST13MATR3PPM1BPDCD10SF3B1G3BP2

Genes (5): PPM1B, PDCD10, G3BP2, SF3B1, MATR3
Column: 1753-6561-1-S1-S50.nxml--Unnamed_7
Caption: levels of the 33 non-sex-linked genes identifies three factor groups. As listed in Table **2**  Concordance rate (C) for sets of genes selected from factorsGenePRKAR1A, ST13MATR3PPM1BPDCD10SF3B1G3BP2

Paper: PMC2367561
